Gene lists read by software from the paper's tables and supplementary files (Rummagene). Names were converted to human gene symbols, whatever the organism studied; row order is not kept.

Genes (855): AADACL2, AAK1, ABAT, ABCA13, ABCB4, ABCC2, ABCD4, ABHD17C, ABLIM1, ABTB1, ACAD11, ACAP1, ACP2, ACRV1, ACSS3, ACTL8, ADAM29, ADAM7, ADAM9, ADAMTS20, ADAMTS5, ADAMTSL3, ADGRF1, ADGRG7, ADM5, AFG1L, AFG2B, AGBL2, AGO2, AJUBA, AK9, AKR1D1, AKT3, ALB, ALDH1L1, ALPG, AMBP, AMHR2, ANK1, ANKRD13B, ANKRD45, ANKS3, ANO2, AOAH, AP1M2, AP4E1, APAF1, APOOL, APPBP2, ARAP2, ARHGAP12, ARHGAP35, ARHGDIG, ARID3B, ARL11, ARL5B, ARL6, ARMC9, ASB15, ATG14, ATG4A, ATMIN, ATP11B, ATP7A, ATR, ATXN7L3, B4GALNT1, BAHCC1, BARX2, BAZ2B, BBS2, BCAS1, BCL11A, BCL2, BEND6, BICRAL, BIVM, BLTP2, BLTP3B, BLZF1, BMAL2, BMPER, BNC2, BNIP2, BOC, BOD1, BRAP, BRD8, BTBD3, BTG2, C19orf47, C1QTNF8, C20orf203, C20orf96, C4orf33, C9orf72, CA13, CACNA1C, CACNA1E, CACNA2D1, CACNB4, CALCOCO2, CALD1, CALHM4, CAMSAP2, CAP2, CAPS2, CARD19, CARF, CARMIL1, CASD1, CASTOR2, CBX7, CCDC102B, CCDC190, CCDC27, CCDC33, CCDC97, CCM2, CD160, CD19, CD200, CD274, CD44, CDH4, CDH7, CDHR3, CDK10, CDK17, CDK19, CEACAM19, CENPI, CEP15, CEP152, CEP70, CEP97, CETP, CFAP119, CFAP251, CFAP44, CGNL1, CHIC1, CIMIP5, CLCN7, CLDN4, CLEC12A, CLEC16A, CLEC1B, CLIP2, CLMN, CLN6, CLOCK, CLP1, CLVS2, CMTM8, CNKSR2, CNN1, CNPPD1, CNTN2, COG1, COL10A1, COL12A1, COL13A1, COL17A1, COL1A1, COL4A1, COL6A3, COL8A1, COLEC11, COQ10A, COQ7, CORO2A, CPA6, CPLANE1, CPM, CREB3L1, CREG2, CRISPLD1, CRPPA, CRY2, CRYL1, CSMD2, CSNK1G1, CTNNA3, CYLD, CYP27B1, CYP2R1, DCAF15, DCAF4, DCC, DCDC1, DCLK2, DCLRE1A, DCUN1D4, DDB2, DDHD1, DENND4B, DENND5A, DENND5B, DGCR2, DGCR6L, DIP2B, DISP3, DLC1, DLX2, DLX4, DLX6, DNAH10, DNAH6, DNAH8, DNAJB8, DNAJC16, DNAJC18, DNAJC22, DNAJC27, DOP1B, DPP9, DRAXIN, DROSHA, DSE, DSG4, DTNA, DTX2, DUSP7, DXO, DYNLT2, DZIP1, ECE1, ECHDC2, EDA2R, EEF2K, EFHC1, EFNA3, EGR2, EID2B, ELF3, ELL, ELMO2, ENGASE, ENO2, ENPP1, EPB41L5, EPGN, EPM2A, EPSTI1, ERBB3, ERBB4, ERLIN2, ESR1, ESRP1, ESRRB, ESRRG, ETV1, EXOC7, EXT2, FA2H, FAM114A2, FAM120B, FAM13B, FAM161A, FAM168B, FAM171B, FAM177B, FAM186A, FAM186B, FAM227A, FAM227B, FAM228B, FAM234B, FAM53C, FAM78B, FAM90A1, FANCB, FANCE, FANCF, FBN3, FBXO16, FBXO44, FGD2, FGD4, FGF14, FGFBP2, FGFR1, FHL1, FIGN, FITM1, FLT1, FMOD, FN1, FNDC3A, FOXJ2, FOXRED2, FREM2, FREY1, FRRS1, FUCA2, FZD2, GAB1, GABRB2, GADD45A, GALC, GALNT9, GALNTL5, GALNTL6, GALR1, GAREM2, GARIN1A, GBF1, GDPD4, GFAP, GIN1, GIPC2, GKAP1, GLIPR2, GLT1D1, GNLY, GOLM1, GPR35, GPRC5B, GPSM1, GREB1, GREB1L, GRIP1, GSTA4, GTF2E2, GULP1, GYS1, GZF1, H1-0, H2BC13, HACL2, HASPIN, HAVCR2, HDAC4, HEATR4, HECTD1, HECTD3, HECTD4, HECW2, HELB, HELT, HEPHL1, HES2, HFE, HGH1, HHAT, HIP1, HLA-DOB, HOOK1, HOXC13, HPD, HPSE, HSBP1L1, HSD17B14, HSD17B2, HSPG2, HTT, HYAL1, IDNK, IFT172, IFT54, IGSF8, IL12RB1, IL13RA1, IL17D, IL33, IL4I1, INSL6, INTS6L, IP6K1, IQCK, ITGA6, ITGAM, ITPKB, ITPRID1, JADE2, KANK1, KANSL3, KANTR, KATNA1, KCNJ9, KCNMB3, KCNN1, KHDRBS3, KIAA1549, KIAA2012, KIF18A, KIFBP, KIFC1, KLF10, KLF11, KLHL11, KLHL2, KLHL6, KRIT1, KRTAP1-1, KYAT3, L3HYPDH, LAMB1, LANCL1, LCP2, LEO1, LGALS12, LIMK2, LIN28A, LKAAEAR1, LMF1, LNP1, LPAR2, LRBA, LRCH3, LRFN3, LRRC15, LRRC41, LSM14B, LSP1, LUZP2, LYSMD3, MAGEA12, MAGEB18, MAGI1, MAN2A2, MANSC1, MAP1LC3C, MAP2K7, MAP3K21, MAP4K4, MARCHF7, MBIP, MBOAT2, MBTPS2, MC4R, MCF2L2, MED13L, MED18, MEGF8, MEIS3, METAP1D, METRNL, METTL16, MGAM, MGP, MICA, MIGA1, MINDY4, MISFA, MITF, MME, MMP16, MMP26, MMP9, MNMIP1, MOGAT3, MORN1, MORN4, MSH5, MSL2, MTHFSD, MTMR14, MTMR4, MUC16, MUC17, MUC6, MXRA7, MYO16, MYPOP, NAB1, NBPF12, NCKIPSD, NEBL, NEDD4, NEDD4L, NEIL1, NEK1, NEK10, NEK7, NEXN, NFASC, NFE2, NFE2L1, NID2, NIPA1, NLGN1, NLRP11, NMRK1, NOL4, NOVA2, NPAS3, NPHS1, NSF, NT5DC3, NT5E, NTRK1, NUS1, OBSCN, OCM2, ODAD1, ODAD2, ONECUT2, OR13C3, OR1L8, OR2A5, OR4D2, OR5AN1, OR6Y1, OR8D1, OSBPL1A, OTUD1, P2RX4, P2RY10, PACC1, PACSIN1, PAQR8, PARD6B, PARS2, PBXIP1, PCIF1, PCSK2, PDCD1, PDE3B, PDIK1L, PDPK1, PDPR, PDZD7, PF4, PGR, PHAF1, PHKG2, PHLPP2, PHRF1, PI4K2B, PIERCE2, PIK3C3, PIP4K2C, PJVK, PKD1, PKP4, PLAG1, PLB1, PLCD3, PLEKHA1, PLEKHA2, PLXND1, POLH, PON3, POU5F1B, PPARD, PPFIA1, PPFIA2, PPFIBP1, PPP1R15A, PRDM15, PRELID2, PRKCB, PRKCG, PRLR, PROCR, PROSER1, PRPF18, PRPF40B, PSD3, PTCHD3, PTGFRN, PTK2, PTPN3, PTPRB, PTPRD, PTPRQ, PTPRT, PUS10, RAB11FIP5, RAB15, RAB22A, RAC2, RANBP17, RASA3, RASGRP1, RBM15, RBM41, RBMXL1, RCBTB1, RCOR1, RECQL4, RFNG, RGPD4, RGS5, RHOBTB1, RHOT1, RIMS2, RIMS3, RIN1, RIN3, RIOK1, RLBP1, RMDN2, RMI2, RNF24, RNF26, RNPEPL1, ROBO1, ROM1, RPRD2, RTP1, RUNX1T1, RYR2, S1PR5, SACM1L, SAFB2, SAMD12, SATB1, SCML4, SCN11A, SCN1A, SCN3A, SCYL3, SDK1, SEC14L3, SEC16A, SEMA3D, SEPTIN4, SEPTIN8, SERINC5, SERPINB5, SETD3, SFXN3, SH2B3, SHISA9, SIAH1, SIGLEC12, SIN3A, SIPA1L2, SIRT1, SKAP1, SLC10A1, SLC12A2, SLC12A7, SLC1A2, SLC25A22, SLC25A23, SLC25A48, SLC26A9, SLC2A13, SLC33A2, SLC35F4, SLC3A1, SLC4A8, SLC5A4, SLC6A1, SLC6A15, SLC6A2, SLC75A1, SLFNL1, SLX4, SMG8, SMIM18, SMPD3, SMPDL3A, SNIP1, SNX18, SOBP, SP4, SPAG4, SPATA17, SPATA3, SPATA6L, SPDYC, SPDYE5, SPECC1, SPECC1L, SPEG, SPHK1, SPIDR, SPINK2, SPMIP5, SPP1, SPPL2C, SPTA1, SPTBN2, SRARP, SRGAP3, SRPRA, SRRM5, ST3GAL5, ST3GAL6, ST6GALNAC1, ST8SIA1, STAMBPL1, STARD10, STAT1, STIM1, STK26, STK3, STK36, STRA6, STRIP2, STX11, STXBP6, SUPV3L1, SV2C, SWT1, SYNJ1, SYP, SYTL2, TAGAP, TANGO2, TAPT1, TBC1D21, TBCCD1, TBCE, TBX15, TCF12, TCTN2, TENM3, TEPSIN, TERT, TET2, TF, TFAP2B, TFEB, TGFBR1, TGFBR2, TGM5, THEMIS, THNSL1, TIE1, TIGD6, TIMM23B, TIPE1, TIRAP, TJP1, TJP2, TJP3, TLCD4, TLE4, TMC6, TMED8, TMEM106A, TMEM127, TMEM200A, TMEM233, TMEM268, TMEM38A, TNFRSF10A, TNFRSF21, TNFSF10, TNKS2, TOGARAM1, TOP3B, TRAF1, TRAF3, TRAF3IP2, TRAF5, TRIB1, TRIM2, TRIM66, TRIP4, TRMT10B, TRMT1L, TRPC3, TRPC4AP, TRPM1, TRPM3, TSBP1, TSC22D3, TSEN34, TSHZ2, TSHZ3, TTC23, TTLL3, TTLL5, TXLNA, TXNDC16, TXNRD3, TYSND1, UBE2Q1, UBN1, UBR1, ULK2, UNC5B, UNC5D, UPF1, USH1G, USH2A, USP30, USP31, UVRAG, VAMP2, VDR, VPS39, VSIG10L, VWA1, VWCE, VWF, WARS2, WASL, WDCP, WDFY1, WDR19, WDSUB1, WFDC9, XKR4, XPO5, ZBTB10, ZBTB24, ZBTB40, ZC2HC1C, ZC4H2, ZDHHC11B, ZDHHC20, ZER1, ZKSCAN2, ZKSCAN3, ZMAT4, ZMIZ2, ZMYM6, ZNF148, ZNF202, ZNF212, ZNF217, ZNF25, ZNF263, ZNF284, ZNF34, ZNF350, ZNF408, ZNF428, ZNF430, ZNF44, ZNF462, ZNF493, ZNF496, ZNF530, ZNF552, ZNF554, ZNF560, ZNF571, ZNF579, ZNF592, ZNF614, ZNF616, ZNF624, ZNF627, ZNF628, ZNF652, ZNF704, ZNF75D, ZNF761, ZNF793, ZNF81, ZNF83, ZSCAN18, ZSCAN22, ZSCAN30, ZZEF1, ZZZ3
Column: CAS-115-452-s009.xlsx-miR-92a-Symbol

Paper: PMC10859618 (part 4 of 4)
